Gene lists read by software from the paper's tables and supplementary files (Rummagene). Names were converted to human gene symbols, whatever the organism studied; row order is not kept.

Genes (12): BBS9, C12orf57, C3, C7, C9, CD82, NUCLEOLIN, PLAC8, POLR3F, POLR3G, POLR3H, TBL1XR1
Column: SC-015-D4SC02077D-s001.pdf-5-C17

Genes (9): C12orf57, C4A, C5, C6, C9, CD82, CKLF, POLR3H, SUPT20H
Column: SC-015-D4SC02077D-s001.pdf-5-C18

Genes (5): C4A, C5, C6, C9, MIEN1
Column: SC-015-D4SC02077D-s001.pdf-8-C35

Genes (8): C2, C3, C7, CNOT11, NUCLEOLIN, PLAC8, POLR3G, POLR3H
Column: SC-015-D4SC02077D-s001.pdf-12-C23

Genes (8): C2, C3, C7, CNOT11, PLAC8, POLR3E, POLR3F, POLR3H
Column: SC-015-D4SC02077D-s001.pdf-16-N1

Paper: PMC11290434
